Source: Rummagene, which extracts columns of genes from supplementary tables. Genes are given as human symbols even where the study used another organism, and not in the table's order.

Genes (40): USP35 ELK3 IKZF4 CHST15 LDLRAD4 S100A11 PMEPA1 CYTH3 CTSL KLHL25 CD4 NKD1 TRIM22 ATP1B1 PLEKHO1 ELF4 RGS16 CA2 MAFG RGCC MID2 KCNJ15 FOXP3 TGFA OLFM2 KCTD21 EVA1C ZNF821 PTK2 ZNF629 LGALS3 BHLHE40 NR3C1 SARDH PLEC CD58 MYL12B SKIL OCIAD2 BCOR
Column: 12915_2018_518_MOESM8_ESM.xlsx-TRC_clone_list-Unnamed_3
Caption: produced lentiviral particles delivering shRNA pools against each of the candidate molecules (Additional file **8**)  Table S7. shRNA clone list. (XLSX 15 kb)

Genes (2272): OTOA SNAI3 NFS1 EXOC6B SNAPC3 ICOS RNF166 RPN2 AIF1 CCDC86 ELF4 NDUFV1 ZBTB24 PA2G4 THUMPD2 SAMHD1 GRK6 CCDC6 UQCC6 ZNF501 ZNF529 DGCR8 CSF2 PRSS23 LY96 ATP6V0E1 SMTN PTPN9 RASGRF2 SLC39A10 CSE1L FOXP1 BMAL1 CNN2 PDIA5 ZNF816 PHF21A MIA3 PIK3R5 MAGI3 AJUBA SH3YL1 ITGAE GALE UTRN MT2A DHFR OSER1 EVI2B ZNFX1 ANKRD37 CCDC125 EARS2 G6PD VARS1 ZNF549 RRP1 ERCC6 ACSS2 CASP7 NUMB GPSM2 EIF4A2 TPI1 PTPRC UMPS TTC9 HPCAL1 P2RY10 SNED1 ZNF395 GPR171 FAM111A CRYBG3 SMIM14 DFFA DNAJC10 HERC4 SHCBP1 RABL2B TNFSF11 KIAA1958 PLIN3 THBS1 ATP5F1E ATP6AP2 MNT NLRC3 GINS4 TGFB1 ITGA4 ABTB2 ZNF469 GNA15 KLF13 MICOS10 NUP160 GIMAP2 MAP3K8 PKN2 NLN STX16 LBH KLHL6 PYHIN1 MIS18A MPP1 MAP3K1 VPS26C LRATD2 RFT1 BBS9 EIF3H CDS1 MRPL18 LGALS3 PATJ KDM4C CTSC EDAR ZBTB9 TPP1 DISP1 FIRRM DNAH11 TNFRSF8 TENM1 ELAC1 CYTH1 OXNAD1 ZNF502 SEPTIN5 KIAA1143 ZBED6 ABCC1 BLMH ZBTB4 ECI2 IL18RAP ARHGAP19 RTL6 HMGN2 TFDP1 SMIM30 CYB5D1 OCIAD2 ACYP1 UBA52 PAK1 BACH1 NCF2 FADS1 CCNE2 TRANK1 ZNF22 SLF1 ETV6 SLC26A6 RPL39 SFMBT1 GABBR1 IPCEF1 APBB1IP SLC50A1 KALRN MAML2 TUBB GSR KDM2A ARHGAP11A RPS27 CAMSAP1 PHKA1 CST7 SLC35D4 PRDX1 ZNF212 ARAP3 FAM153A CENPN RCC2 RAB27A EIF4G1 EPC1 ZNF302 BIRC3 ATP5MC1 CCDC69 TXN DUT GPI CHMP3 CLPTM1L ATM CD38 VSIG1 PFDN5 TTL SLAMF7 TIPE1 NBEAL1 DUSP10 PSMD4 CCHCR1 SMAP2 ASXL1 ADD2 SELENOK ODC1 WNT10A ATOSB KYAT3 ZKSCAN1 ZNF292 HSPBP1 HIC1 ANPEP RNF125 ST7L RAB29 RTN2 SLC44A1 KCNAB2 LDHA KHSRP RAB27B SUOX FAM8A1 ZFP36L1 MYO1G CARD6 ZNF853 RASA3 GPN3 ABL2 ARHGAP12 GBE1 PHC1 MRPL23 PEX12 ITPR1 MAPT KDELR1 FBXW11 PPID BID RPL9 MAP2K1 LAMP3 STK38 GATA3 GPATCH2L IRAG2 HVCN1 AIFM1 MPC2 POLR3G ZNF704 EIPR1 ZNF449 SLC27A2 PLAU ZNF175 UHRF2 PNRC1 PPP6R3 TRIM13 TUG1 CENPI IKZF3 GADD45B EEF1AKMT1 FSCN1 BATF3 STOML2 MNMIP1 TMSB10 NF2 COQ3 PDE9A MORF4L2 B3GNT5 PJA1 LATS1 BPGM MTMR2 BCL11A P2RX5 PRR7 LRP6 RAB30 CHD6 ZSWIM1 CLSTN3 HRH2 ZFPM1 YEATS2 TRAT1 CD200 PNMA1 EFR3A CTSW NUP93 EPG5 CTSA ZNF10 POLM PTGES2 STK39 ATMIN UBE2R2 TFRC RHOF SRSF9 MBNL3 COPG1 FRS2 SMURF2 ZNF329 POLR3B AGK DUSP3 KMT5B DUSP18 LZTS3 ZNF331 PPP1CA ATXN7L3B IGBP1 VRK1 CAMK1D DTX3L ZNF202 ATP2A2 DNAJC3 PHB1 VTI1B RAB8B IL6ST AMZ2 GLB1L3 ZNF699 RUNX2 ELK3 KIF26B SYDE2 INSIG2 SP4 CXCR3 PRG4 SIRT1 TBC1D20 TSPAN3 NCBP3 GADD45G FH ZMAT3 ABAT IL22 PARP8 NOTCH1 MDH1 IL23A MPP7 RPL26L1 CEP57 GNAS ZNF592 FLOT1 GIPC3 HPRT1 ITM2C GIMAP8 GTPBP8 SIRAL2 HIGD1A BLM BCKDK BUD23 LAIR1 NUF2 DAAM1 RAB38 WDR89 ADGRA3 TCEAL1 IL6R FXYD5 CGAS NPAS2 CD48 FANCI ZNF624 GNLY FOXRED2 UBE2H UQCRQ PGAM1 ZNRF1 CCR5 GNAQ ZNF345 UBTD2 MLST8 RNF207 HGSNAT CRYBG1 BATF ZBTB18 MCM7 RPL3 VDAC1 CDK2AP1 ABHD13 SRGAP2B CDCA5 TBC1D16 FXR2 EPHA4 BRAF ENO2 SLC25A37 DAPK1 UTP25 ZNF276 AKAP13 DUS1L MARVELD2 SH3RF3 F2R ZNF48 DGKA GKAP1 RARS1 SCML4 KDM7A ZNF354C ZNF428 ALOX5AP RPL21 ATP5F1B MYCBP2 CRIM1 CLK3 LAG3 CHMP1B LSR ZSCAN26 DENND6A JMJD1C ZBED4 FNDC3A ELMO1 CHST3 XPO5 MBP HIPK2 NPAT TCF7 RRP1B FAM43A AP2S1 FYB1 STAT5B NRARP TMEM230 TYW3 UAP1L1 PARP1 RBBP9 AKR1B1 ZNF3 SACK1F EXD2 PLEKHB2 B3GALT6 RCC1 CD96 GAB2 SRSF3 SARDH ABHD6 RNF144A OGA MAK16 WWC2 HELLS ZNF641 RPL35A IKZF2 GPA33 TGFA PUF60 RNF181 MEX3D EVI5 APEX2 GAREM2 FOXO3B MPDU1 EEF1B2 PTPN3 KIF5C KPNA5 PDCD1 RAP2B SLC35F6 MTX2 CCDC88A ATPSCKMT MCM6 LYPD3 RAVER2 YIPF5 PSMD3 NRIP1 SLC9A7 ALPK3 SLC30A9 TRIM14 PRICKLE3 FAM117B ZNF268 CARM1 MALT1 EIF4B TIMD4 TCEA3 BAG1 EBP SLC25A39 GNPNAT1 EVA1C SPECC1 DUSP28 DUSP4 CIB1 ZMYND11 RFC2 EPAS1 KDM3A PIWIL4 POLR3H EEIG1 MSRB1 DYRK3 AP1B1 ATXN7 ZNF485 PPCS RIOX2 SPSB1 BCL2A1 TRAK2 ZNF45 TENT5C TRAP1 CDC123 SYP ZFYVE26 LCOR BBS2 ST3GAL1 TRIM52 CENPP NUP85 PTK2 CHURC1 PPFIA4 RRP7A NRROS ASPM YBX1 PARPBP EBPL MAP2K4 ARID5A SLCO4A1 NCAPG2 TBL1X DCHS1 ITGAX S1PR2 ADA2 KRT18 NSD2 MAP1A BCL2L11 CCNE1 MED14 RIF1 HBP1 PTCD3 HADHB FHIP1A PPP1R13B SCRN1 C12orf75 CTDP1 ARRDC2 PPT1 NEIL2 COTL1 PRKD3 UBE2D4 GPR18 SMOX PRDM1 RPL31 STIP1 IL18R1 ZNF230 ZNF266 RBM38 KLF9 PLD6 FURIN ERVH48-1 TTPAL AHCYL2 SNRNP25 KPNB1 ATP5ME HIP1R PSMB7 PEPD JUNB VDAC2 LAP3 RAB22A RNF130 LPXN ZNF41 FOXO3 IGFBP4 LMNA SHQ1 N4BP2L1 GLB1 PPIF PSMC3 TNFRSF12A ZNF764 MTERF4 VASH1 DENND4C CLTB ZNF470 ME2 HSF4 NKG7 FOXP3 ZNF461 EMC8 CMTM6 EGLN1 WDR4 ZMYM2 ABHD4 ROM1 ETNK2 DDX60L CDH1 ZNF557 IL12RB2 USP31 TENT5A ID3 MAP2 NDUFB4 PRPF31 PMEPA1 S100A4 CCDC124 PIK3CA HLA-E SRSF2 MAN1C1 GPRASP1 RPS12 NDUFS3 CASZ1 ZNF562 KCTD12 TRIM44 CDC14B ARHGEF3 AHCYL1 LRRC59 INSIG1 KPNA1 ZNF197 CC2D1B EIF5A2 PIH1D1 PDIA4 DKC1 CKS1B ELFN2 POMZP3 MAGED1 SBF2 PER1 ZFP62 ELL2 HERC1 RPP30 TRIP13 ARHGAP10 EVL IRS1 RPA1 RREB1 FBXL5 RDX SNRNP35 ARRDC5 CDCA4 ZNF700 KXD1 PDE3B HLCS BTBD19 ZFP3 UCP3 TMPRSS3 RNF103 SCPEP1 UBLCP1 ADGRG6 FAM120C TPCN1 MORC4 MIB1 CACNA1I ATP5F1A TMEM63A IARS2 LRRC32 CHIC1 HS6ST1 LETMD1 SERTAD2 HK1 PFKFB3 LSM7 CCDC28A MBTPS1 RILPL2 KANSL3 CCNB2 AMPD3 ANKIB1 SEPHS2 CEP57L1 KCNH3 ELOVL4 ARHGAP5 GCC2 RAB13 PALLD MAP3K2 PTPRM TIMM10B WDR59 RUVBL1 DLD PLXNC1 FASN RPL29 BTLA FOXK1 ZBTB11 CFDP1 PSMD1 TET2 SLC25A11 MTHFD1 IFIT5 MRGBP MFSD1 ZNF582 TAGAP NUP37 NR1D2 ARID3A RASGRP2 HLA-DPA1 WDR45B PRELID1 SORD CHD2 LPAR6 ADAM19 DNAJB11 PMPCA GRK2 KLF10 GPR35 ATG14 CRTAP DDIAS UPP1 TSKU RAD51D ZNF17 CAST PDCD4 ELAC2 TREML2 HCFC1 RAD18 PDK3 PDE4A SETD7 ATAD2 ALDH1B1 SACK1G ATP23 FHIP2A RNF220 MCOLN2 EMG1 RABGAP1L BACH2 SLC25A5 RAC3 RUVBL2 SOX8 TLE2 EIF2AK4 MYC ACTR3C SRCAP DLAT ARIH2 TCF12 CCNF PRPS2 SHC4 GPR174 DNMT3A QTMAN TIMCC PCNX2 LRP1 TINF2 AKAP8 RCL1 CLDN11 MYO18B UBIAD1 SMAD7 ORAI2 SASH3 STOM FOSL2 KCNC3 CHCHD2 TDP1 ZNF805 ZNF593 RDH10 EXOC3 TFDP2 AP4S1 ERRFI1 SLC25A19 NUDC SMARCA1 SEC13 DENND6B RXRA SAMD3 AUTS2 FKBP5 FGFR1 NOP16 BABAM2 FAM120AOS AFG2A ATG9A CENPV ACVR2A IL13 PFKFB4 TULP4 GLB1L2 TRIP4 CYB561D1 TNFRSF10B ITGB2 NASP DCTPP1 ZNF528 CPM SENP3 TDG MRPS7 VPS13C SDHB CPPED1 NELL2 GDPD3 SUN1 SNX33 INTS7 SLC40A1 RPL7L1 MEX3C ITK CTLA4 FAM177A1 PLA2G12A CD2 ZNF766 FAM13A TRAF6 ATP1A1 CS DDX5 NCALD MCAT EEF2KMT PEG10 PFKL MAOA GSS YPEL2 HBEGF TFG C1GALT1 GPR55 ZFP14 PGM3 MYL12B NOL9 C4BPB ARHGAP32 DPEP2 RSAD2 TAMALIN LITAF UAP1 NT5DC2 ZNF224 TNFRSF10A AGMAT ZZZ3 NAMPT RPL22 FAM13B BIRC2 FBXO34 SMPD1 TMEM167B NAPA KCTD21 MRPL27 DLG3 ZKSCAN8 CHCHD4 RPS13 CHD7 SCYL3 CDV3 MRPL20 YWHAE UBTF MLH1 KIAA0930 CDC37 THOC3 SLC7A6 TSTD2 P2RX1 CAMSAP2 INPP5F CEP68 PHLDB3 JMY SLC22A23 LDLRAD4 SOX4 ANKRD28 ALDH6A1 ZBTB25 IKZF4 ZNF561 KNSTRN GRIP1 FAHD2A LUZP1 CUTC PGK1 AP3S1 GPX7 FTH1 KBTBD7 POLR1D GATAD2A RALBP1 TSPAN5 OFD1 RAP2A POC1B ENTHD1 DENND3 RPS4Y1 CPEB2 RNF20 IGF1R ZNF300 ZNF623 CAMK2N1 SLC16A7 ERO1B GATA2 ARMC6 RFFL NPTXR FZD1 DDIT4 IFRD2 ZNF136 USP35 IRF2BPL ZNF211 GCNT4 ZNF879 SMAGP SRSF1 SH2D2A CDCA3 TEX30 UBALD1 H2AZ2 CACHD1 FIG4 NDFIP2 CLIC5 CEP104 LCMT2 GPR157 HILPDA ANK3 UBXN7 SLC16A2 GAD1 JPT1 ZNF780B HMG20A SYNE1 ZNF347 LEF1 ASH1L ASMTL RPS6KA5 ATP10A ZC3H8 BNIP3L ZNF75D PC XPNPEP1 SRSF4 ISOC2 MED15 EPHA1 POP5 BCL9L PDGFB ELAPOR2 RPL27 MAZ SH3BP1 INAVA SIK3 ALDH18A1 ARHGDIB TCF3 NFIX ZNF527 PTCHD1 SLBP HAGHL EDEM1 SCAPER DDX28 NIPAL1 ERBIN RIMKLA CIP2A S100A11 SPRING1 OTUD5 ZFYVE1 DHX9 GALK2 ALDOC HSDL1 ADAMTS10 SNX18 TTC17 TMEM165 INTS8 USF2 PLCL1 ZEB2 RPL27A SLC29A1 YRDC TMX4 CAMKK2 TUBA4A SNRPC KMT2C PPP5C TUFT1 SEPTIN3 ECH1 CACYBP SIRPB1 IL1RAP ORC6 SNRPA LTA4H CCDC167 MRTO4 ITGA5 TUBA1C FABP5 AIM2 SNX19 DNHD1 MYEF2 PDE8A RNASET2 KLHL25 SCFD2 AHNAK NFIA CCNB1 SLC45A4 LGALS1 ZXDA MAP1LC3B BTAF1 PPP6R1 STAMBPL1 TAF9B SLC15A4 CKS2 RUMY1 COA7 RAD51AP1 ZNF814 ZNF827 MAP3K21 CA2 THADA MAP4K3 HSPA1L POC1A SGK3 CCNI ALAS1 EIF4EBP2 SMCO4 DDX54 B3GLCT ARHGDIA DENND2D ATP5PB GLIPR1 TPST1 ZNF615 MAF PRF1 CLIP4 TBC1D8 LMAN1 NAP1L2 JAKMIP3 TGFBR3 TIPE2 PIK3C2A CLK4 MGAT5 SCARB1 ARF4 SESN3 WASF2 VGLL4 PDE7A SLC26A2 WDR54 BCLAF1 CDC14A SPHK1 SRM TMEM220 AGTPBP1 SREBF1 KIF2A HOPX SELP ARL2BP PROSER2 STRADB TRIM16 IL9R TMEM223 PSTPIP1 ZNF44 TCP11L2 LMNB1 CD40LG ATP6V1G1 IFNAR2 DGKD FEN1 BLTP1 HMGA1 PTPRF GAPDH RBBP7 DIXDC1 NAXE GLIS2 IRF4 HLA-DOA NSMF LAMP1 SLAMF1 CDKN1B SAMD1 MYO5B NCR3LG1 ZNF124 ATP9A ZNF516 FGFBP2 RSBN1 STAMBP LRRN1 SLC16A1 RIMS3 AQP3 KLRD1 RING1 NECTIN1 SLC10A3 ERLIN2 PLK1 JAK1 TRIM5 TAPT1 NIPA1 HNRNPM N4BP2L2 PSMC4 PLEKHA6 PLAGL1 ZNF181 CD300A EEA1 P4HA1 JADE1 STAM MIDEAS RAB15 GCSAM PTPRO PPP1R14B LAT2 LTBP3 LEPROTL1 LAMP2 HSPG2 GIMAP1 DNAJC17 SFI1 KTI12 NCAPD3 IER3 MGAT4A RPL34 ZBED5 ALG8 CBLB MAST4 DHTKD1 SLA2 ACACB IFT57 DDHD2 TCAF2 EML2 ZSCAN32 CCDC141 SMC5 INPP4B TCEA2 SLIRP CD247 BRPF3 TGFBR2 SLC37A3 NCEH1 NFIL3 FASTKD5 IER5 TIAM2 HS3ST3B1 IL32 FAM174B TRMT61A LPAR2 PARP15 FANCC ATAD3B RCBTB2 MFAP3L SOCS2 KIT ACAD9 KANSL1 SEC61A2 ARHGAP25 RRM1 SMURF1 ZCCHC14 ADAM8 RPL30 MYO9A ZBTB1 NAGS RPL13A PRPSAP2 TIMM10 TRABD2A DHRS12 HSP90AA1 KRCC1 AVEN CDC50B MIDN SEC24D SYT11 SNX10 CEP70 NDRG1 PLEC PLIN2 NGLY1 SLC35D2 ABLIM1 TRPS1 WBP1L NR3C1 GID4 VPS13D CKAP2 NOP56 CKB ATP1B1 DCAF6 NR3C2 SMARCA2 PTBP1 TSPAN14 SPDL1 KLHL9 FUT7 SSBP4 SEL1L3 NDUFS6 GRAP TMEM71 RHOB GRAMD1B ACAA2 ABCB7 PHF3 HDIP1 IL23R SPAG4 EGLN3 DENND11 KCNJ15 SURF4 AUH PCMT1 CPOX PAG1 MRPL35 EXOC1 GRB10 B4GALT6 ZNF184 SORL1 ZNF669 ZBTB41 SLFN5 GJB6 TJP3 MED24 ATP11A TMEM121B ADAM9 RNF168 TBL3 HK2 SLC16A3 ZNF662 FUT8 COMMD6 TNFRSF25 KDM1B MAPK6 STXBP5 GPAT3 FOXM1 NYNRIN CEP350 SARAF HADH ZBTB21 TMEM201 CYP20A1 ARK2N MTR FGF11 CETN3 SLAIN1 MICAL2 BSPRY DPYD TUBG1 NUDT5 LSP1 MAP3K14 ADPRM BCOR ZNF32 STX1B LRP8 AK2 SIT1 TIMELESS TUBA1B KIF22 RNF14 SERINC5 PRDM11 BICD1 TAF7 MRPL11 SIRPG SAAL1 HECW2 AKT3 KIF11 LZTFL1 THEMIS CCT2 CUBN VPS41 U2AF1 ATP6V0D1 VPS8 MRPL58 TIMM13 ARPC1A TXK TFB1M PPP1CB PIK3IP1 ZNF84 UQCRC2 FAHD2B TPK1 SKIL ZNF611 AMIGO1 BRD10 RPL11 GALNT6 ZNF416 ACSL6 GSE1 C9orf78 DOP1A GK RPL39L TRIB2 ANKMY1 SMAP1 MMAB TTC39C ZNF649 SH2B3 CORO1B SLC35B4 HDAC7 TSC22D2 USP48 DENND1B RNFT1 ZNF791 TIMM50 PDLIM5 SNAPC5 NDUFAF8 JUN ACSL1 AK4 ZBTB37 GGCT PSMA4 CD28 ALCAM KPNA2 RNASEH2C KLHL24 ZNF134 GMPR2 NUP155 BMF COL6A1 UXS1 HECA SUSD4 DUSP16 ZNF169 SCARF1 RASGRP3 BICDL1 TMEM123 ITGB1BP1 TTN EXOG GLIS3 QSOX2 NKD1 PER2 LIMA1 YPEL5 COA1 IL3 PRMT2IP RPS3A WHAMM BUB1 TENT4A PSMB2 ICAM1 CLN6 S100A6 TNRC6B PHB2 PFKM FCMR ZNF552 H1-0 DOCK3 HABP4 EMC4 MAP3K5 BCAP29 GALNT10 MTX3 MOSMO TNFRSF11A FMNL3 ARHGEF7 WSB1 SELL FUCA1 PAAF1 CCSAP SECTM1 SEPHS1 DOCK10 CYB5A PFN1 SERINC3 CRACDL C16orf54 BLOC1S4 STX10 CFLAR MAPK1 CTNND1 ELK4 WSB2 SACK1D UNC119B MPI WDR76 ARMC8 DIDO1 CLEC2D KIF2C ZNF277 H3-3A CEP120 SAT1 ZNF571 WDR62 SQOR MID2 DNAAF5 LYRM2 KLF7 CDKN3 PHACTR2 COMT REG4 RBMS3 GPRIN3 PAICS PLEKHA2 PDE4D DUSP6 PITPNC1 MXI1 RASSF3 CABIN1 ZNF572 NCKIPSD USP3 SNX25 NCOA5 KIFC1 SNRK PRKAB1 FAM162A IL17RA KLHL28 DPP3 AIMP2 RHOU TRIM22 MSI2 SMIM10L2A PPP1R18 BORCS7 RNF157 MLLT11 MED29 TNIK EEF1A1 EMC10 TPRG1L TCP1 STK38L FRY STAT4 MASTL TPT1 IL26 LYSMD2 KIZ PSMD2 TANC2 ABCA2 DMXL1 ARHGEF6 RBM28 POLR2L SLC41A2 MSRA PLEK2 ISM1 TSPAN18 ATP9B SLC7A6OS TNFRSF1A CYTIP RNF19B HDLBP HACE1 ZFAND5 HSD17B11 IRS2 PTPRN2 ZNF583 BBC3 ZNF548 HDAC3 HSPA5 RTL10 ASPHD2 GLT1D1 RSU1 ZDHHC15 FAM120A CSDE1 RPL19 ATAD3A PLEK NIN P4HB HSCB OXCT1 PCED1B NCLN ANAPC1 ZNF91 TCP11L1 ZBTB2 KMT2A MRPS15 BTG1 MAX EZH1 ZNF594 MCTP2 OSBPL1A ERO1A CASP3 TOR1A RAB20 TMEM65 MGA GALNT2 RPIA BARD1 ZBTB20 PPFIBP1 GNPAT RNFT2 SLC43A3 DNAJB9 PLEKHA1 CREBRF TLNRD1 ZFYVE9 CHEK2 TGIF1 UPRT CPT2 TMEM106B WDFY2 NHERF1 DUSP5 AK5 GPR153 CERK DNM3 ZNF563 SOCS5 TDRD7 PRRT3 PSMD11 DNA2 PASK MBNL1 ARID3B POLDIP2 ZNF559 GABARAPL1 SLC31A1 TDRKH RRS1 TRIM8 CXCL8 DDX3Y BNIP3 ALDOA SLC20A2 FOXJ2 RBM33 FANCD2 ITPKB ATL3 ABCA5 SLC12A6 SGK1 UTP14C PTPRK EXPH5 GIMAP7 MYO1C PHF10 TBXA2R CD3E PEX2 NACA OLFM2 DUS3L POFUT4 CEP126 IL1R1 ADTRP ZNF227 CCDC85C PCNX1 TBCD SSBP2 ELAVL1 TJP2 TLE3 EXOSC8 STAG1 PABIR1 MEST CYP2R1 PIGM VPS36 VIM PPP1R13L FAM169A DDX60 BTBD7 LYRM7 LEMD3 NRN1 GNPDA2 OSTF1 LPIN2 RPL37 DDX39A CDC25B MIGA1 PTTG1IP PGP ABCD2 SPINDOC AFF1 PRMT2 LPGAT1 ZHX2 SAMD10 ACVR1 DHRS3 ZNF34 CD4 CD101 ALKBH8 AMOT RAD51C CDK5R1 IPO9 RASGEF1B CLN5 DTX2 FNBP1L SATB1 NNT DDX56 SLC2A3 CCT4 UBASH3B UBE2S RPS29 FYN CSNK1G3 ZNF671 PDK1 CD52 GEN1 NINJ2 TLE4 HIP1 RIPOR2 FARP1 NIPSNAP2 CD226 PHTF2 RBMS2 VDR TRIM25 DAGLB RPS8 KCTD11 UGP2 FZD3 ZCCHC9 AKIP1 AKTIP RPS6KA2 EIF5A ZDBF2 NUP205 PRKAR2B BRWD1 UBL4A MRPL37 DNAAF9 ALYREF RGS19 RCN1 MRC2 TMEM248 RAB12 ZNF333 TSC22D1 AKAP9 IFNG NDUFB5 SLC25A32 FAR2 KLHL8 TCTA SIPA1 WDR26 TATDN2 FCGR3A INPP5K SMARCA4 RPS25 BHLHE40 DEF6 VEZF1 MIMS2 KIF1B ZBTB10 ENTREP3 INTS15 MZB1 RGMB EPS8L2 TP53BP2 CALCOCO1 MARCKSL1 CCT7 PRDX4 PARP6 SPAG1 ZNF24 SLA BEND5 RGS16 UCHL5 ANXA2 UBE2M CARD8 RESF1 ZNF260 BEX4 CITED2 MTSS1 UBR5 FAM117A GYG1 ID2 EVI2A CCNG1 CXCR6 SLFN13 PCMTD2 GMPPA HDGFL3 NR1H3 ZNF551 SYTL3 ST8SIA4 ADSL PHC3 TMED8 SHISAL2A PLP2 PSMD14 RALGAPA2 RALGPS2 ACOT7 ZBTB42 LRIG2 ZNF692 ITPRIPL1 RAB19 CORO1A CD59 MLXIP SLC25A36 TMOD1 APLP2 ERCC6L2 PGM1 ZNF511 PWWP3A RAB11FIP2 NBEAL2 B3GALNT1 SDHA NBR1 JHY PFKP FOXO1 PGBD1 ZFX IFNGR1 SGMS1 TMEM9B NRCAM MAML3 LRRN3 NUAK2 DNAJB5 RCAN3 KCNA3 LONRF3 RASAL3 MMP2 XTBD1 PPM1G AAK1 PLAG1 SEC24A EXOSC2 COL5A2 MACROH2A1 RPS14 RPL18 HMGCL RRP15 INSR CRACR2A RPS16 IPO5 GRK3 KLHL42 GLUD1 MRPL16 VPS37B NOP53 F11R TOP2A RIMKLB TMEM229B RUMY2 SNRNP40 MAFG AP3S2 ADI1 SNX30 MEAF6 MMP25 CTSL ALG1 GPRIN1 GRWD1 SAYSD1 LIF NLK NOG DBH ZNF566 ZCCHC2 UQCRC1 SLC38A5 KLF3 OSTM1 INO80 PELI2 AFAP1 PIGA SPAG5 LONP1 ZNF652 EFCAB14 FKBP11 ZC3H12D PJA2 BTN3A2 TMEM106C RAB33A ENDOD1 GDPGP1 CCDC71L MTCH2 ST6GALNAC6 HSPD1 PLEKHF1 RAB3D PRR11 VAMP4 NHSL3 PAFAH2 PINK1 CDK12 COL6A2 AURKA DNMT1 CYLD PRKACB FBLN7 PREX1 SLC23A2 GRAPL ANKZF1 DPY19L2 MEX3B ATG7 DRC9 KIAA1671 PLEKHH2 ABI3 CUX1 TTF2 PDE4DIP ZNF831 SYNE2 CD6 ZNF417 ATF7IP SPTBN1 ETS1 RGS10 AFDN NAGPA UBE2G2 LRRFIP2 KIDINS220 PTTG1 PTPN4 GZMA H2AX FRAT1 KBTBD2 ZNF836 NIPAL3 STYX ARHGEF12 CYTH3 ZC2HC1A NCOA2 SERPINB1 NPL SKI SOX12 MYO1D POLG2 TBC1D22B GPCPD1 LIG1 CCDC146 DNAJC9 ZNF573 GTF2H3 TOMM40 NSMCE1 CSTF2 ENTR1 ERMN KIAA0513 SH2D1A CCDC186 MAFF KLF11 DBN1 CD58 ARHGEF10 LMBR1L ARRDC4 ITGA6 ZNF398 ZNF493 ICOSLG TES TSC22D3 PSMA3 LRRC8A XYLT2 HLA-DMA COL6A3 HNRNPAB CXCR5 PDHA1 ZNF629 PLCD1 LAPTM5 LIMS2 PRKDC CCR7 TMOD2 CFAP36 PPARGC1B RETREG1 APBB1 EHMT1 ABCB1 ITPR2 RAD21 NDUFA10 SIAH3 PGM2L1 MCCC2 ASB7 GNB4 METTL3 FHIT PCNA CNST LRRC42 TNRC6C KDM4B RAN PIK3AP1 SCML1 LY9 ZNF821 RPS27A JAZF1 CCDC112 PAM TNIP1 ATP2C1 ZC3H6 SSH3 GJB2 POP7 HERPUD2 RORA TRIM4 MTF2 MANF RGCC KLF2 ADK SS18 IVNS1ABP TBKBP1 ZNF367 EIF3F CIT CHST15 PCBD1 RPL10A CEP250 SAMD8 SH3BGRL EED CSNK1E IDS RER1 ANKRD55 GRAP2 NARF CPT1A NCAPD2 RFC3 IDH1 C1orf162 PLEKHO1 PI4KA SLC25A13 CTSB BMPR2 DONSON FASLG SPTAN1 PLK3 MRPL57 UBL3 EHD4 ERC1 ANXA1 SNTB1 ING5 SMG6 STMN1 PRC1 DYNLT3 QPCT RB1 FBXL12 GTPBP6 ZNF383 ZNF540
Column: 12915_2018_518_MOESM4_ESM.xlsx-Clusters-ensembl_id
Caption: of genes in the Mock control and in the iTreg time series (Additional file **4**)  Table S3. Clustering and functional annotation. (XLSX 214 kb)

Paper: PMC5937035 (part 1 of 3)
